Paper: PMC6453468
Source: Rummagene, which extracts columns of genes from supplementary tables. Genes are given as human symbols even where the study used another organism, and not in the table's order.

Column: pone.0214588.s006.xlsx-S6_Table-S6_Table_Gene_group_classification
Caption: Gene group classification.(XLSX)  Click here for additional data file
Genes (133): SLC68A1 CTBP2 GPR143 BMPR1B HNF1B RPN1 RAB29 VPS53 KRT8 CTSS B3GAT1 GGCX LDAH TBX5 POLDIP3 RAD23B HLA-DQB1 FOXP4 NCOA4 SV2A HLA-DQA2 MYO9B HLA-C RPAP1 MSMB CEACAM21 MLPH IRX4 NOL10 ZFP36L2 RUVBL1 SLC22A2 TOR1A COMMD10 TECPR1 VWA7 HIBADH TRAPPC1 BHLHA15 NOTCH4 ZGPAT CDSN ARFGAP3 TMEM106C HLA-G SNRPC TMPRSS2 POU5F1 TMEM150A CHMP2B UBE2R2 HDLBP GJB1 SLC22A1 NEU1 POLI DNAJC22 HLA-DQA1 GEMIN4 TRIM37 PSORS1C1 NUCKS1 SYNJ2BP SEC11C CATSPERG TLCD3A C10orf95 ITGA6 CENPS-CORT CFAP44 CABLES2 MMP7 PPFIBP2 NT5C2 HLA-DRB5 TAX1BP1 PLG MARVELD3 ASCL2 DFFA SPINT2 DTX4 TULP1 CDCA7 RAD9A HLA-DMA SCGB2A1 TSPOAP1 FBRSL1 BLTP3A NUDT11 SHROOM2 BORCS7 TBX1 HLA-DQB2 INHBA ZNF532 AS3MT MICA SKIL HLA-DRB1 MYO6 SIX6 C9orf78 RNF5 MOB2 COX16 MKS1 P2RX2 C14orf39 HOXA13 TOR1B GMEB2 GDF7 PAWR RGS17 SLC7A3 PPP1R14A VARS2 LIME1 SLC22A3 RAB17 LMTK2 ARHGAP6 HAUS6 COL2A1 SESN1 HAUS8 TCIRG1 RASSF6 LILRA3 TEX14 CLK4
